Paper: PMC6358457
Gene lists read by software from the paper's tables and supplementary files (Rummagene). Names were converted to human gene symbols, whatever the organism studied; row order is not kept.

Column: v1.xml-Table_3-Gene
Genes (14): NAT2 VASP ADRB1 GRK4 SLC3A2 SHROOM3 FGF5 APOL1 EBF1 SH2B3 NPHS1 UMOD YEATS4 NEDD4L
